Source: Rummagene, which extracts columns of genes from supplementary tables. Genes are given as human symbols even where the study used another organism, and not in the table's order.

Genes (68): ANXA5, APCDD1, BBLN, BHLHE40, CCL24, CEBPD, CHPF, CLDN2, CMTM7, COX6B2, CST7, CYBC1, DCUN1D3, ELF5, FOXQ1, GAA, GALNT10, GPC1, GPCPD1, HSPB1, IDS, IFFO2, KIF13A, KLK6, KLK7, LCN2, LURAP1L, MAN1A1, MCRIP1, MELTF, MGAT5, MMP7, MXRA7, NCOA7, NEDD9, NKD2, PAM, PCDH19, PERP, PGAP3, PLA2G4A, PLEKHS1, PLOD3, PLPP3, PROM1, PTK7, QSOX1, RHBDD2, RNASE1, SELENON, SMURF1, SNTB1, SOCS3, SOX9, TAPBP, TGIF1, TGM2, TMEM176A, TMEM176B, TMEM255B, TNFRSF6B, TSC22D1, TTLL3, WFDC2, WFS1, WIPI1, WLS, ZNF101
Column: v1.xml-TABLE_1-Genes_in_GM4_C1

Genes (269): ACTN1, ADAM12, ADAM33, ADAMTS2, AEBP1, AKAP12, ANTXR1, APOE, APOL1, APOL2, ARHGEF25, ARL4C, ARMCX3, ASPN, ATOSA, ATP8B2, BASP1, BGN, BMF, BMP1, BMPR2, BOC, BTG2, C11orf96, C1QTNF3, C1R, C1S, C3, CALB2, CALD1, CALU, CAVIN1, CAVIN3, CCDC80, CCN1, CCN2, CD38, CD79A, CDH11, CDK14, CDKN2B, CEP128, CERCAM, CHD3, CHPF, CHST11, CIMAP1B, CITED2, CLIC4, CLMP, CMTM3, COL10A1, COL11A1, COL16A1, COL1A1, COL1A2, COL5A1, COL5A2, COL6A3, COL7A1, COL8A1, COMP, CPEB4, CRABP2, CREB3L2, CREBRF, CTHRC1, CTIF, CTSK, CXCL12, CXCR4, CYBC1, CYTH4, CYTIP, DACT1, DCLK2, DCN, DEPP1, DERL3, DPYD, DPYSL3, DUSP1, EFEMP1, EID1, ELL2, ELN, EMP3, EPYC, ERN1, EVI2B, EVL, FAP, FBLN1, FBLN2, FBLN5, FBN1, FBXO32, FBXW7, FCHSD2, FCRL5, FGF7, FN1, FNBP1, FNDC1, FOXO1, FSTL3, GAS1, GASK1B, GEM, GJB2, GLI3, GLT8D2, GPC1, GREM1, GUCY1A1, GXYLT2, HDLBP, HERPUD1, HTRA1, IDS, IFFO1, IFI6, IGFBP4, INHBA, IRF7, ISG20, ISLR, ITGA11, ITGAV, ITGBL1, JCAD, JCHAIN, JSRP1, JUNB, KAT2B, KCNMA1, KCTD12, KIAA1217, KLF2, KLHL5, KLHL6, LAMB2, LAX1, LGALS1, LMCD1, LMOD1, LPP, LRRC15, LTBP3, LUM, MACF1, MAF, MAP7D1, MARCKS, MDFIC, MEF2B, MEF2D, MEIS1, MFAP2, MFAP4, MMP11, MMP14, MMP2, MOB3A, MRC2, MRTFA, MXRA7, MXRA8, MYH10, MZB1, NEXN, NNMT, NUAK1, NUPR1, NXN, OPTN, PALLD, PARVA, PCDH7, PDE4DIP, PDGFC, PDLIM2, PDLIM7, PECAM1, PIM2, PKD2, PLEKHO1, PLSCR4, PLXDC2, PNRC1, POSTN, POU2AF1, PPP1R18, PRDM1, PRKG1, PRMT2, PRRX1, PSAP, PTPN1, PTTG1IP, QKI, RCN3, SCARF2, SEC31A, SEL1L, SELENOM, SERPINE1, SERPINF1, SERPING1, SFMBT2, SFRP2, SFRP4, SH3PXD2A, SH3PXD2B, SHFL, SKI, SLC12A4, SLFN11, SMAP2, SOCS3, SP100, SPAG4, SPARC, SPATS2L, SPECC1, SPHK1, SPOCK1, SPON2, SPSB1, SRPX2, SSC5D, SSR4, STX2, SULF1, SULF2, TENT5C, TGFBR1, THBS1, THBS2, THBS3, THEMIS2, TIMP2, TIMP3, TMEM119, TMEM263, TNXB, TP53INP1, TPP1, TPSAB1, TRAM2, TRIM22, TRIM8, TSC22D3, TSHZ2, TSPYL2, TUBB6, TXNDC15, VCAN, VEGFB, VGLL3, VIM, VKORC1, VSIR, WBP1L, XBP1, YPEL3, ZBP1, ZFP36L1, ZFP36L2
Column: v1.xml-TABLE_1-Genes_in_GM1_C2

Genes (99): ACTA2, ACTG2, ADAM12, ADAMTS12, ADAMTS2, ADAMTS6, ALKAL1, ANKH, ANOS1, ASPN, BGN, BHLHE41, C5orf46, CCL26, CD248, CD55, CD70, CDH2, CERCAM, CNN1, COL10A1, COL11A1, COL12A1, COL15A1, COL1A1, COL1A2, COL3A1, COL5A3, COL8A1, COMP, CORIN, CST1, CST2, CST4, CTHRC1, CYP1B1, DEPP1, DIO2, EDIL3, ENTPD1, EPYC, FAP, FBLN2, FN1, FNDC1, FOXS1, GIMAP7, GJB2, GPBAR1, GRP, HHIP, HOPX, HSD17B6, HSPA6, HTRA3, IGFBP3, IGFL2, INHBA, ISLR, ITGBL1, KIF26B, KRT7, LAMP5, LBH, LOXL2, LTBP1, LUM, MEOX1, MMP11, MOXD1, MYL9, NOTCH3, NTM, OLFML2B, PLAT, POSTN, PRELP, RBP4, RGS16, ROBO2, SDC1, SFRP2, SFRP4, SHISA2, SLC12A8, SPARC, SPOCK1, ST6GALNAC5, SULF1, TAGLN, TGFBI, THBS2, THY1, TIMP1, TIMP3, TNFSF11, TPM1, TPM2, WNT2
Column: v1.xml-TABLE_2-Genes_in_MP4

Paper: PMC13658848
